Paper: PMC7115215
Source: Rummagene, which extracts columns of genes from supplementary tables. Genes are given as human symbols even where the study used another organism, and not in the table's order.

Column: mmr-21-05-2063.nxml--Gene_symbol
Caption: PPARG, and that the functional annotations of each gene from GO are highlighted in **Table II**  Gene Ontology functional annotation of composite networks for BRS3 and UCP1PPARDPPARGCIDEAUCP2UCP3SLC25A11TOMM20
Genes (7): CIDEA, PPARD, PPARG, SLC25A11, TOMM20, UCP2, UCP3
